Source: Rummagene, which extracts columns of genes from supplementary tables. Genes are given as human symbols even where the study used another organism, and not in the table's order.

Genes (168): AGAP2 ASCL1 BARHL2 BHLHE22 CACNA1G CDK5R2 CDKN2C CNNM1 CYP26A1 CYP26C1 DLX1 DLX2 DLX5 DLX6 DMRTA2 EBF4 EGR3 EGR4 EMX1 EMX2 EOMES EVX1 EVX2 FEZF1 FEZF2 FGF17 FLNC FOXC2 FOXD2 FOXF1 FOXG1 FZD1 FZD10 GALR1 GALR2 GATA3 GATA6 GPR88 GRIN1 GSX2 HLX HMX2 HMX3 HOXA10 HOXA11 HOXA2 HOXA3 HOXA5 HOXA6 HOXA9 HOXB2 HOXB3 HOXB4 HOXB5 HOXB6 HOXB7 HOXB8 HOXB9 HOXC10 HOXC11 HOXC12 HOXC13 HOXC4 HOXC5 HOXC6 HOXC8 HOXC9 HOXD10 HOXD11 HOXD12 HOXD13 HOXD3 HOXD4 HOXD8 HOXD9 HSF4 ICAM5 IRX5 IRX6 ISL1 ISL2 ISLR2 ITPKA JUNB KCNC4 KLF4 LBX1 LHX1 LHX2 LHX9 LMX1B LRATD1 MAB21L2 MAFB MEIS1 MN1 MSX1 MSX2 NEUROD2 NFIX NKX2-1 NKX2-3 NKX2-5 NPR3 NR2F1 NR2F2 NR4A2 NRG2 NTN1 OLIG2 ONECUT1 ONECUT2 OSR2 OTP PAX1 PAX2 PAX6 PAX7 PAX9 PITX1 PITX2 PLXNC1 PLXND1 POU3F2 POU4F2 POU4F3 PRDM13 PRDM8 PRPH PTGDR PTGER2 PTGER4 SIX1 SIX3 SIX6 SKOR1 SLC10A4 SLC18A3 SLC32A1 SLITRK5 SOWAHA SOX14 SP5 SP9 SPEG SPTBN4 SSTR1 TBR1 TBX1 TBX2 TBX3 TCF21 TFAP2A TFAP2B TFAP2D TLX1 TLX2 TLX3 TWIST2 VAX1 VSX2 WNT1 WNT10A WNT6 ZIC3 ZIC4 ZNF503 ZNF703
Column: 41467_2025_57179_MOESM9_ESM.txt--converted_alias; 41467_2025_57179_MOESM9_ESM.txt--name

Genes (104): AMD1 ANKHD1-EIF4EBP3 ARF6 ARIH1 ATOSB ATP5MC3 BCL2L2 CFL2 CHTF8 CHTOP CHURC1 CNIH2 CNOT2 CNOT6L COX8A CRK DCUN1D1 DDX6 DYNLL2 EIF1 ENY2 EPC2 ETF1 FAM222B FHL1 FKBP1B GABARAP HAPSTR1 HDIP1 HMGN2 HNRNPA1 HNRNPD IGF2 IGIP IKZF2 ILRUN KCNK3 KCNMB4 KRAS LCORL LMO4 LOC128031833 LOC128031835 LOC128031837 LRRTM2 LSM12 MAP1LC3A MAX MBD5 MEMO1 MSI2 MSL1 MTF2 NNAT NOG NOVA1 NUFIP2 OAZ2 PAIP2 PCBP2 PCNP PHF12 POU2F2 PPP2R5E PPP3CB PTEN RAB10 RAB1A RAB6A RAB6C RAB6D RAP1A RAP2B RASL10B RBM27 RCN1 RHOB RNF11 RTN4RL2 SERF2 SH3BGRL3 SNAP25 SOX12 SP3 SYNCRIP SZRD1 TAB2 THRA TMEM164 TMEM240 TMEM265 TMSB10 TNRC6B TUSC2 UBE2D2 UBE2D3 VWC2L YBX1 YWHAE YWHAH ZBTB26 ZFAND3 ZFAND5 ZNF326
Column: 41467_2025_57179_MOESM11_ESM.txt--converted_alias

Genes (102): AMD1 ANKHD1-EIF4EBP3 ARF6 ARIH1 ATOSB ATP5MC3 BCL2L2 CFL2 CHTF8 CHTOP CHURC1 CNIH2 CNOT2 CNOT6L COX8A CRK DCUN1D1 DDX6 DYNLL2 EIF1 ENY2 EPC2 ETF1 FAM222B FHL1 FKBP1B GABARAP HAPSTR1 HDIP1 HMGN2 HNRNPA1 HNRNPD IGF2 IGIP IKZF2 ILRUN KCNK3 KCNMB4 KRAS LCORL LMO4 LRRTM2 LSM12 MAP1LC3A MATR3 MAX MBD5 MEMO1 MSI2 MSL1 MTF2 NNAT NOG NOVA1 NUFIP2 OAZ2 PAIP2 PCBP2 PCNP PHF12 POU2F2 PPP2R5E PPP3CB PTEN RAB10 RAB1A RAB6A RAB6C RAB6D RAP1A RAP2B RASL10B RBM27 RCN1 RHOB RNF11 RTN4RL2 SERF2 SH3BGRL3 SNAP25 SOX12 SP3 SYNCRIP SZRD1 TAB2 THRA TMEM164 TMEM240 TMEM265 TMSB10 TNRC6B TUSC2 UBE2D2 UBE2D3 VWC2L YBX1 YWHAE YWHAH ZBTB26 ZFAND3 ZFAND5 ZNF326
Column: 41467_2025_57179_MOESM11_ESM.txt--name

Paper: PMC11865589
